Paper: PMC3273443
Gene lists read by software from the paper's tables and supplementary files (Rummagene). Names were converted to human gene symbols, whatever the organism studied; row order is not kept.

Column: 1755-8794-4-82-S3.XLSX-Supplementary_Table_6-Unnamed_1
Caption: the average MES distribution and found a slightly bimodal pattern (Figure 1C). About 66% (11,**3**)  Additional file 3Supplementary Tables 2. Supplementary Table 4, 6, 7. Supplementary Table 4: Promoter class according to CpG density. Supplementary Table 6: The genes with hypermethylation patterns and low expression levels. Supplementary Table 7: The genes with hypomethylation patterns and high expression levels  Click here for file
Genes (569): MMP28 NACC1 HSBP1 PPP1CB XCR1 MAPK13 PLCH2 EEF2KMT GAB3 PANX2 S1PR4 GLYAT CA11 DBNDD1 GPX2 TM4SF5 MCM7 EIF2AK2 ENKD1 ASL ADAMTSL3 HLA-DPA1 TSPAN15 MAPK4 GPC3 GHSR TOB2 IKZF5 ZFAND3 SLC25A44 RIPK3 RBMX2 TMEM98 RIOK3 CRB3 TMEM184A INTS6 DNAJC18 EHHADH CCL5 EPB41 RAB10 DHX40 JUN RYR2 PRDM13 KRIT1 FBH1 ST8SIA6 FIS1 ABCD1 HEMK2 TTC9C ESR2 UGT1A8 EDC3 IL1RN USP15 TOMM22 STK39 CACNA1S RNPEPL1 TAP1 DMRTB1 PDE4C VRK3 ABCC5 DCAF11 ATP1B4 OBI1 EDEM3 MAP7 MAP2K2 ORAI2 TFAM SEMA4A NUP50 GSDMB THOC6 GMCL1 AGPAT2 NDUFC2 OPRL1 KDELR2 SARM1 ZWILCH PTK2B CLCA1 TES NR1H2 KRT8 BABAM1 ABCA1 CHST2 NBL1 TTC39A PRTFDC1 PGAP2 SCGN NAA38 MYL5 TTC33 SLC22A7 CSK SLC9A7 DHRS11 PDIA2 MAS1 KCNH4 ATP8B2 ANKRD45 H1-4 KIR2DS4 ITGA3 H4C13 MB21D2 DISP2 H4C4 PLA2G1B KRT72 NADK2 NOSTRIN DYRK2 SLC13A2 SCAF11 CYS1 UBE2V1 CPT1B ETFDH TMEM9B NDUFS7 UEVLD VSIG2 SLC31A1 NDUFAF4 MAPK8IP2 DERL3 BMPER FOXE1 ADD2 RDH13 TMED2 AAMP GPRC5C ZNF432 CDSN CBY2 STC2 LAMP2 LGR6 CERS3 SYTL2 PTPMT1 GEMIN4 PAK6 AKR1B1 CXADR PEMT H2BC12 SYNJ2 SNAP23 CDS1 ADAM9 SLC35D1 RAB3IP LIX1 H4C5 BCL7C LRRC61 SNAI2 SELENBP1 NPAP1 TRIM25 CEP192 PLPP2 DCPH1 TIMM17B GJB1 CAB39L PHF12 ADAMTS8 VASP SLC7A8 TOP1 GRB7 PITX3 UXT GSN DSG2 PDGFRB CTNNBL1 TCIRG1 PALS1 LRRC15 NUP43 SLC17A1 DICER1 A4GNT PEDS1 LARP4B SLC8A3 FAM120C PRSS8 RFLNA ZNF37A TMEM120A ARHGAP5 ZNF445 NDUFB8 STK16 RERE TFCP2L1 PANK3 TRERF1 SOCS7 EPOR SCGB2A1 SLC39A1 ABCD3 USP22 ATP4B RLBP1 NDUFA10 DEFA4 TMEM220 NFKBIZ PTGES2 MRPL19 LRFN1 SEMA5B TLK1 CD164 EFCC1 ST3GAL5 EPS8L1 PXK SELENOM EOLA1 COL4A4 TAX1BP3 ZNF488 SACK1F MYO1C CSPG4 HNRNPL CAMK2A PRSS16 ARHGDIA C11orf87 FRAT2 AKR7A2 RAB3D LYST CWH43 DCAF4L2 PACRG SLC2A2 GALNT6 GRAMD4 ACADSB POLR1B ITLN2 CASP6 L2HGDH BPNT1 ZMYND10 PABPC1L2A PCOLCE SPCS1 LYPD1 KIAA1958 FGF5 SLC18A1 FOXA3 CCDC68 IKZF1 CUL4A MCOLN2 RNF122 CERS6 GMPPA SELENOT LMAN2 CADM1 PGAP1 SEC23A ARAF ITGA6 THAP6 MANSC1 VSTM4 C1orf210 BCKDHA ZBTB7C CHMP4C CYP51A1 NUS1 IL1R2 EPHX2 MAF1 CCNQ FMOD GABRD ID1 GNPNAT1 ARL3 HLCS CBLC FKBP2 NADK SLC22A12 ATP6V0A4 EXOC6 TIAM1 MLLT1 FOSL2 SACK1E ZNF69 RAB27A IGF2BP2 RAB20 SYT5 GPX1 RAB35 RNASE1 TEX55 SIX2 APOBEC2 GALE CMPK2 UGT1A9 ABCC3 MRPS16 ARMH3 NEIL1 REV3L SP4 MAL ZNF831 SLC4A4 DIAPH1 ZNF608 ARHGEF4 MUC1 RAB11B GATA4 ATP1B2 PELO PREP LFNG ARF5 F11R TMEM175 APOBEC1 CLDN10 NPTXR SSR4 MYOD1 ARSA NMD3 NXN GATA6 TRAF3IP2 MBOAT2 ICA1 GCFC2 PTS STEAP3 ZER1 HACD3 NTRK3 KLHDC7A SFTPC AHNAK ADD3 REL TMEM86A CAPN9 HACE1 BAX LRSAM1 KCNJ3 ABR SYT3 NECTIN3 TRIM2 NELFB PSCA TRIM71 AMFR ABHD17C CDH26 DDX17 MIEF1 SDHAF4 GRIN2B INSL3 TUBGCP6 SDK1 RDH12 EXTL2 YIF1B TGM7 ZNF614 LAMA3 CIMAP1D THADA TMBIM6 VCF2 DCAF12 SIGIRR PPP2R5E WDR5 ATP5MC2 CRAT STX19 RMI1 IFI27L1 GSK3A VPS4A UQCC1 SYT11 ASTN1 SLC9A8 TSC1 TGM4 SEC16A TUBD1 PTBP1 PRR15 WDR13 ERGIC1 PLXNA2 GMCL2 TSPAN4 CEP135 LGALS4 STUM CISH RNF5 TSPYL1 RPAP2 CFAP161 CLTB ERO1B PTPRJ PERP TMA16 SPTBN4 UGDH ANKHD1 STT3A ADPRHL1 BRI3 IL4 FHL2 HOXB7 ROBO1 ELAVL3 SPP2 CFL1 ZDHHC21 TMEM160 ANKRD13C PIP4K2C CXCL16 GALNT10 RAB5B CCKAR ANK3 NTN3 AFG3L2 FAM135A ARHGEF16 POLD1 CENATAC TMUB1 RAB17 SPINK6 INPP5B TPRG1L C1orf94 CHD6 SYNE4 EIF5 POU3F4 SLC35A3 CDKL5 GPX3 BPIFB4 GRIK2 ZNRF1 APLN WASL ZNF576 GALNT12 PRDX6 GPHA2 PARP4 RABAC1 MIA2 NLRP2 TMEM214 NR0B2 HDAC6 MXI1 INSIG1 PPP1R1B DNAJC13 CARD10 NHERF4 ARF1 UHMK1 ABHD17A ACTC1 CRIP2 S100A9 GRPEL1 SCARB2 YY1 SUCLG2 LLGL2 RAPGEF1 NCR2 SOX3 FBXL14 LMCD1 NUTF2 GOLPH3L MBD3L1 TST PRDX5 IFT70A ZFTRAF1 PDCD4 AFMID ZNF585A PREX1 FZD4 FABP6 HTR2C BCL2L14 SDCBP2 SYT9 IL16 TDRD10 RELN SLC16A5 MGAT4B GLI3 HAS3 ACSL6 GCM2 ANKRD49 FAM199X SIX4 APBB1 RUFY2 GSTM4 CMBL FA2H PCSK4 PLPBP GINS3 TSC22D2 CHMP6 ZNF641 C16orf89 ZC3H11A

Column: 1755-8794-4-82-S3.XLSX-Supplementary_Table_7-Unnamed_1
Genes (964): SEC14L4 MIOS PIR RPS3 ADAM19 SLC45A2 MNAT1 FIBIN ALK PLEK HLA-E PCDHAC2 STMN1 CCDC88A USP14 CCDC9 IGF2BP3 TMPRSS2 ZBTB32 MOCS1 RAB13 S1PR3 ZNF552 PARP1 PDK4 KIN ISCA1 CEL NINJ2 TMED1 SLC11A2 DYSF IL6 CCDC86 FBLN5 KIZ FTMT MAPKAPK3 TMEM81 HLA-G RAB31 MORC4 ASNS SIGLEC10 ERMAP FBXO32 OAS3 TUSC3 GTF3C6 GPR26 KSR1 PVRIG RAB3IP MYLK MICB CKM CBX7 RPS6KA2 ESAM OR7G3 HCAR3 PDE6H PARD3 INMT TAFA3 CD2 PLA2G4C SLC12A6 POMGNT2 SKIC2 KNG1 PTPRM TTLL2 SETD7 SERPING1 COL7A1 CFP ACTA1 CXCL6 IL18RAP CFB MRPL37 APH1B HTR2A DTNB PRPF6 FAM107A RGS6 ADPGK KLK10 GZF1 DBN1 SGCE LIMK2 OR4B1 RPGRIP1 PILRB ALG9 SNRPB2 AHSG TMEM176A SLC1A5 PSTK CD37 IQCC KLF10 GJA8 CDH5 MTX2 IAPP ARHGAP15 MS4A4A BCLAF1 NBAS AGAP6 NFIB SASH1 FAT4 MSN DENND1C SLC4A4 HK1 NARS2 MMUT FOXF1 IL23A GZMB APOD C9orf72 SLC25A38 RNASE7 CMTM3 OSBPL9 SGCG DIO2 CMTM5 TRIM7 SLC30A9 CREM IRF7 PHF14 MAEL KTI12 BEST2 TOPORS LIFR PFKFB1 DDX1 CACNA1E IL19 MX2 RPS12 QTMAN S100A10 MOB3C EBPL PCDH7 ALCAM ZFR CERCAM NFASC DNAJB1 RIOK1 PLXNC1 SYT12 BTG2 LRRC32 ZNF84 STARD13 INHBB NLRP12 NCKAP1 IFNGR2 DNAAF5 TRRAP ZNF268 CENPF TIGD6 BFSP2 DPYSL3 MRPL42 MID1IP1 POC5 CGGBP1 TBC1D15 AHSP CCL4 PARVB BDKRB2 EIF3H TUBG1 MSRB3 ABLIM3 UBE2G1 VIM GZMK DLC1 NDUFS6 ROBO3 SNRPG HOPX PNPLA2 VSIR TKT TFB2M DRAM1 SGPL1 COPRS CALD1 ADK CHAT PROP1 SPON1 KRT18 COL1A2 LAMB2 MID1 MACROH2A2 MCM5 EBNA1BP2 ASXL2 CA4 PCDHA6 MEST TRIML2 NLRC5 MASTL DTNA TM4SF18 NREP GID4 CAVIN2 ABL1 NBPF14 CTHRC1 MDGA2 NFYB CFL2 PCDHGC3 UBE4A TYROBP GALT ZNF543 SIRPB1 POLDIP2 EFNA2 HDLBP PIGS ANP32E AOAH FZD7 PUF60 PPIL1 SYDE2 CLC MRRF B3GNT8 NOMO1 NR4A1 SPPL3 PDE4A LAMB1 ELK4 ELL3 BST2 C1QTNF1 ELP6 THOC3 ADA2 ANKDD1A TMEM176B NDUFAF2 GLDC DCN SIK1 CABLES1 DIS3L ARHGEF37 SESTD1 UTP20 ZNF350 EIF2AK4 NHS LCMT2 BNIP2 CENPB PTPRH DDX21 KCNA10 LHX6 CASTOR1 PRB2 CACUL1 YAP1 PARL AIF1 APBB1IP ZBTB16 MCFD2 SLC13A4 COBL PPTC7 KMT5A PYGL SYNPO2 TRPV2 ZNF622 CFHR5 SPOCD1 THBS2 RCAN2 PLAT HSPA2 PLA1A TLR2 ALKBH3 BOC LCK GCSH CHI3L1 TOR1B ST7L GCG LYNX1 SLC20A1 MYO9B PTGFRN NFKBIE NOLC1 CYP11A1 COX15 CAP2 AIMP2 STIM2 LGALS8 HPN GAP43 HIVEP3 EVA1C CCL2 APOLD1 ZNF558 DHX33 TNF IPO11 CECR2 SMAD3 HAT1 GOSR1 CALCR GEMIN5 CLDN4 RAPGEF5 VKORC1 DCLK1 RNF166 MYOF PDPN LAPTM4B HBEGF GTF3C1 FOXD4 ALDH2 CFAP70 PHF10 NID2 PKDREJ PCNT FAM124A NQO1 GIMAP8 FGF22 TRIM32 PPP4R2 TGFB1 CYP11B2 LY6G5B SLC41A3 PSMF1 PCNA MRPL20 SMN2 KDM2B KCTD11 GPN1 ZNF12 DAPK3 IMMT CCDC92 APOH BTG3 COL9A3 NUP37 RLIG1 CBX4 VRK1 SPOCK1 NEMF BTBD1 LGALS12 MRPL2 SENP5 NELFE ARMC9 MTFMT SSC4D PLAGL2 PCDHGC5 PRR5 ZNF177 CPNE1 FAM120B ACBD6 TIMM50 PDCD2 PTER RRAD GABRB2 SLC15A1 CUEDC2 ZNF266 CD86 NCOA4 GTF2F1 CPVL UBE2D1 TCTN3 ARHGEF6 AMBRA1 PTPN7 CD3E MMP19 H3C12 TFPT SNAPC1 RNF115 PDE2A RTP3 S100A4 PIK3IP1 CACNB3 LCE3D HOXB5 KPNA6 DRD1 VKORC1L1 EIF4ENIF1 VAX2 PARVA PLSCR1 RNF135 GIMAP4 CLCN6 ICAM3 ADGRE2 STRAP MMRN1 CSF2RB KCND3 RNASE10 STAT6 RGS1 PBDC1 FAM209B RCL1 SYBU CASQ2 EIF2B1 IGFBP7 RBP1 OTUB2 KCNIP3 MAGEC1 PSMD4 MORC2 INTS2 SNX7 MRPL22 CLK3 SIN3B CDKN2AIP HTRA1 ETV7 PGLYRP4 EIF1 HDHD5 STK32B BCAS2 TNFSF4 ZNF689 C1orf162 MIOX HLA-DOA ZNF343 AQP10 TMEM209 RFC4 EXOSC8 SLC39A10 CENPH NSMCE2 BLOC1S5 PCDHA13 SHD ITM2C AKT3 ZFAND5 CLEC10A IFITM2 NOP58 EIF4EBP3 CTPS1 PHGDH CCR4 IL4R STAC NDRG4 THSD4 SRC SHH CNN1 THY1 INSR KIF17 CD96 PPP1R2 LAMA4 PLCB4 UNC5C SMN1 HSPA6 PIK3R1 NEK9 CSF3R COX14 MOB2 PCDHA1 ME3 ZNF16 ADAMTS4 HOXB13 SMARCAL1 PFDN4 DHX37 C19orf12 SH3GLB1 MRGPRX3 OTOF FBXW4 DNM1L CLASRP BRD1 GCAT LPIN2 CTSK HTRA2 TCEAL9 RPL6 MRPS28 LARS2 FUCA2 SPSB1 C21orf91 YTHDC1 IL10RA ACAT1 VLDLR ZNF165 AIP FILIP1 ZC3H14 ASPH IFT46 EIF1AX PCP2 MMP3 VEGFD IGDCC4 TMTC3 ROR1 SLC8B1 POLR2H RBMS1 ADAMTS12 FN1 RPAP3 C1QTNF6 ZFYVE1 EPHA2 TRIM38 TMED5 LY86 MGAT3 VNN2 GAPT NLGN1 CD53 OLFML2B SGCB SPATA31D1 MBD1 FGF1 OLFML2A IER5 EMP3 FCGR3B SMG1 LAMP3 ATF7IP2 NR1I3 PLK2 PHC2 NR1H3 R3HDM1 FEM1C MAT2B CNTD1 CHST5 ADAMTS1 KLK6 PCDH9 FRZB POLR2B TRAF3IP3 LY96 NOS3 TEX44 EGLN1 COASY OPN1SW GLA SKAP2 IGFBP5 EGFLAM AGPAT3 DUSP14 DLEC1 MTO1 ENTREP3 DYM TRIT1 DCAF10 TACC2 HRH1 KBTBD11 MYH11 CDIP1 SKIC3 ZNF664 INHBE XRCC6 IGF2 DSCC1 MPHOSPH8 IL16 PANK2 NEK6 TGDS ARFGEF3 PRDM8 RIPK1 RPL36 MCM6 DYNC2H1 LUC7L MITF TMEM8B MS4A7 TMEM88 ZNF609 CPNE8 IL10RB DST CLDN20 NALF1 FBLN7 WARS2 PTPRA WASHC5 SASH3 TGM2 CXCR4 ATAD2 CD48 ATIC SREK1IP1 PPP1R8 LAP3 LOXL1 CYP26B1 ZNF419 GLT8D1 DACT3 PMP22 AGXT ITGB4 CD1D TXNDC15 WARS1 ANKRD28 CENPL SERPINB3 EXOC7 H2AC4 GIGYF2 EIF1B C1orf115 FUT4 TMCC1 RPS28 RNF157 TAMM41 OR2J2 MRPL40 MAFF GEM DCTN1 VCAM1 HCAR2 HLA-DQA2 COCH NCF4 HYDIN FERMT2 ACOT12 RPL36AL EPHA3 ANGPTL2 XXYLT1 FAM149A BARHL1 PAPLN DOCK5 IRAK2 CHMP5 ADGRF5 GPX7 RHAG TCEA2 CR1L CTSL ABI3 ATPAF1 SPARCL1 NOAZFP ABHD5 CDX2 SYF2 MACROH2A1 NAA20 TNFSF13 PCMTD2 SLC35A2 FRRS1 ZDHHC16 PSMB5 TMEM106C CELA1 PROCR RBP7 MEGF6 MCC ERP44 WFDC1 IPO5 EPHA1 PLEKHA3 LIPA BRME1 CTNNAL1 SLC25A40 SCARF1 TDG PAFAH1B3 CD1C LIN7A CSNK2B TBCE ELP3 SPIN2A HPF1 IFI16 COLQ GGT5 ETV1 DRC2 ITGB2 RSU1 CDC20 PPAN-P2RY11 INKA2 SPAST ABI2 PEPD SLC9A9 ATP2A3 DAAM2 ATP6V1B2 EIF3M TRIM27 MCHR2 TUSC1 OR4D1 ENG CABIN1 ZNF32 CCDC51 STING1 LYPLA2 SULT4A1 RO60 LRRN2 NARF NME2 SOX18 NXT2 DHX8 C2CD2 C12orf42 CNTN5 DNAJB13 LPL PRP4K ITGAM PRL MAP3K3 CELF2 TMIGD2 BRK1 THAP7 TCP1 LDLRAD1 ADAMTS9 ASCC1 UBE2H BMP8B PRMT2 SDAD1 ZNF652 PLCB1 PLN MMP1 LRP11 GSTM5 TMEM59L VGLL2 DENND2B TCEAL2 RPF1 UACA SLC4A1AP RIN2 POU2F1 VOPP1 VPS13D HVCN1 TTC23 PECAM1 SAMD4A ACSL3 PALLD RPP14 TCEA3 TNRC6C LACTB2 PDIA5 SNX15 GSTCD DENR RIC1 FGF6 SNRNP27 MSR1 RAB11FIP1 PPEF2 UBA52 PDLIM3 ARHGEF10L TSHZ2 RABGGTB WAS ATP11B HMBS MICAL3 EIF2A PHF20L1 GADD45B NFRKB SEMA4D DNAH2 SALL1 IP6K1 SNCAIP TMEM43 PPP3R2 TBC1D12 KLHDC9 DEF8 AP3S1 POLE4 KRTAP19-1 TRPC4AP BID PALM2AKAP2 ZNF239 EIF2B4 C1orf35 RPL17 MYL9 CXCL12 AGGF1 ZNF532 RAC1 PDCD1LG2 SPHKAP DYNC1H1 FLRT2 TIE1 GNB4 ORM1 CYYR1 RAP1GDS1 SF1 SERPINA1 HS3ST1 SERPINB6 TAAR6 H4C7 ZNF443 HADHA MPHOSPH9 TMTC4 CRABP2 VPS16 MINDY3 ACYP1 C8orf76 SNCA EIF5A2 SNUPN SMIM3 MCTP1 TOM1L1 EPSTI1 RALA ATP5F1D CCN2 FAM222B DNAAF1 TTLL11 TREM1 DQX1 EN1 RYR1 NPPC SCUBE2 ZAR1 ARB2A MED9 RNF7 PAIP2 AAR2 PRKCH CASP4
